Gene lists read by software from the paper's tables and supplementary files (Rummagene). Names were converted to human gene symbols, whatever the organism studied; row order is not kept.

Genes (5): MC3R, MC1R, MC5R, MC2R, MC4R
Column: fendo-12-701263.nxml--Receptor
Caption: bind to ACTH and other POMC-derived peptides. These receptors are expressed in various tissues (**Table 1**)  Melanocortin receptors (MCRs) and main sites of expressionMC1RMC2RMC3RMC4RMC5R

Paper: PMC8416901
